Source: Rummagene, which extracts columns of genes from supplementary tables. Genes are given as human symbols even where the study used another organism, and not in the table's order.

Genes (120): TNFRSF11B CFLAR PAEP IL1A TSPO FAS RAF1 IGFBP3 VDAC1 CDK1 TNFRSF10A TP63 TPX2 TFDP1 CASP10 IL1B IL17A CIDEB TRADD PLAGL1 NFKB1 AVEN DAXX PAWR DRAM1 JAK2 CASP9 BAG1 MAP3K1 PRKCD RHOB BAK1 AIMP2 PML FASLG YWHAQ RBM5 E2F1 TP53INP1 STAT1 TGFBR2 TP53 BIRC2 AKT1 CASP7 PMAIP1 ING4 PAX3 PTK2B DIABLO PCSK9 BCL2L11 DHCR24 IKBKG TNIP2 PSMD9 TRAF3 IRF1 NFKBIA RTN3 MAPK14 IFNA2 APAF1 XIAP SGMS1 MAPK8 BRCA1 IFNG C5AR1 TNFRSF10B BCL2 CXCR4 TRAF1 LALBA NLRP3 H1-0 BID BAX DFFA CASP3 TRAF2 TAOK2 TNFRSF6B MAP3K8 DDX41 APC PDCD4 DAPK3 GADD45A RASSF5 MAPK3 PIM1 LTA HMGB1 XAF1 MAP3K7 PPP1R13L TNFSF10 EAF2 CASP2 DAPK2 MAPK1 TNFRSF25 GLRX2 ATG5 FOXO1 NCKAP1 IRF3 BBC3 OCLN PSMD4 AIFM1 ECSCR TLR2 BCL2L1 CASP8 CTNNB1 DAB2 TNFAIP3 PTEN
Column: 12864_2018_4474_MOESM7_ESM.xlsx-activity_reg_and_transport-Vertex_name
Caption: The protein list of apoptosis according to UniProt-GOA included 593 proteins (Additional file **7**)  Characteristics of apoptosis network. (XLSX 55 kb)

Genes (94): E2F1 PTK2 CASP2 CASP7 FOXO1 DAPK1 IGFBP3 MAP2K4 CASP9 ATG5 KRT20 IKBKG PKN1 H1-0 CASP8 BAX CDK1 MAP2K6 YWHAQ PPP1R13L NFKBIA RYBP MAPK8 MAP3K1 ADD1 FAS HMGB2 JAK2 TNFSF10 BCL2L1 BNIP2 CASP6 CFLAR MAPK14 DDX41 IL1B PRKD1 ZMAT3 NFKB1 AKT2 TRAF1 BID LMNA DAXX DSG1 ADAM15 MAPK1 TSPO CASP4 GSN DAB2 TNFRSF10B PDCD4 PSMD9 PMAIP1 IFNG CTNNB1 BIK PML APAF1 NCF1 TP53 RPS6KB1 MEF2C BCL2L11 FASLG CASP3 EGLN3 RAF1 BCL2 MECOM FXR1 RALB APC PHLPP1 ITCH PRKCD PRKCE STK4 MAPT STK3 RAD21 MAPK3 PLSCR1 TP63 MAP3K7 SGMS1 MAP3K8 PTEN ATG4D TRIM69 AIMP2 DFFA AKT1
Column: 12864_2018_4474_MOESM7_ESM.xlsx-catalysis-Vertex_name
Caption: The protein list of apoptosis according to UniProt-GOA included 593 proteins (Additional file **7**)  Characteristics of apoptosis network. (XLSX 55 kb)

Genes (32): TP63 DFFB TNFRSF10A TLR2 TNFSF9 CIDEA IL24 NFKB1 FASLG TNFRSF9 TFDP1 TNFRSF10D TRAF1 KRT20 E2F1 FADD TRAF2 CD2 ITCH DFFA DSG1 TNFRSF18 GJB6 CDK11B PRAME DSG3 TNFRSF10C ING4 CIDEC FAS IL2RA CTSC
Column: 12864_2018_4474_MOESM7_ESM.xlsx-coexpression-Vertex_name
Caption: The protein list of apoptosis according to UniProt-GOA included 593 proteins (Additional file **7**)  Characteristics of apoptosis network. (XLSX 55 kb)

Genes (440): GREM1 NGB MAPK1 PRKCD RNF130 PDCD6IP PTRH2 DAB2 DSG3 RNF216 TNFRSF25 TNFSF12 PRKCE TP53INP1 ITCH UBA52 NME3 BLID PSMD3 APIP ZMAT3 C5AR1 XIAP XBP1 POLR2G EI24 MAP2K6 APC PKN1 ROCK1 PSMA8 PPARD PML FAS GRK5 NOA1 NTN1 TRADD KRT20 NFKB1 TIAL1 KIF1B PSMB9 TRAF3 CSE1L PSMB1 TPX2 RIPK2 PRELID1 NOD1 PTPN6 OGT FEM1B ZFP36L1 PSMD13 MX1 FAIM2 HMGB2 YWHAE CLIC4 FXR1 DAD1 PSMB2 CASP9 UNC5C TNFRSF19 BMF PSMB5 APAF1 SLC25A6 SLK CDK11A RHOB GSDMA PDCL3 RAF1 E2F1 MAP2K4 EVA1A API5 YWHAG CD14 DAXX GZMA CKAP2 PHLDA2 BRCA1 PAK5 NOC2L PPP1R13L RALB CXCR4 BOK MAP3K7 ELMO3 ATG5 IER3 NFKBIA PSMA7 BAG1 TRAIP GZMM PSMA5 ARHGEF6 ALDOC YARS1 SATB1 SMNDC1 RTN3 RPS3 TMEM102 SAP30BP CASP5 CARD14 CIB1 PTEN RAD21 AIMP1 MAP1S FNTA CASP10 RPS27A EFNA5 FGFR2 PPP3CC USP17L2 PLSCR3 PAWR ADD1 MAPK3 ITGB2 PSMD2 TNFSF14 TAOK2 DHCR24 VDAC1 CASP4 EIF5AL1 PIM1 PEG10 ZSWIM2 GADD45G TGFBR2 APBB1 CASP3 IRF3 RHBDD1 TRAF5 STK4 LTA MECOM PKN2 PSME2 ZFAND6 H1-0 PYCARD MAPT PSMA6 PPP1R15A RTN4 TAX1BP1 BAK1 TNIP2 PTK2 PSMB3 THOC6 RASSF6 PSMB10 CIDEA NLRP3 CARD6 PSMB7 CDCA7 DUSP22 RNF144B ACTC1 YWHAQ MAP3K8 SEMA3A BIK PSMD9 NCF1 KANK2 RBM5 FGF8 TNFRSF11B PAX3 THOC1 ELMO2 STK3 CYFIP2 PSMB8 LMNA HIP1 PPP3R1 HIPK3 EMC4 DDX41 MEF2D HMGB1 NMT1 PSMC4 IL17A GHITM LALBA TJP1 PSME4 AXIN1 BAD UBE2Z BCL7C GADD45B FAIM PRKCB PIM3 DAPK2 BUB1 SPTAN1 NUAK2 TNFRSF21 PLAGL1 SRA1 BCL2L1 ECSCR STK17A CDK1 MFN2 RPS6KB1 CASP7 PSMB6 ING4 AREL1 IFNA2 GSN DIABLO C1D IFT57 CADM1 PRKCQ PLSCR1 EDAR APLP1 TRIM69 BCL2L14 ADRB1 MTFP1 PDCD1 PAK2 TSPO S100A14 ELK4 BBC3 ERCC2 SIX1 BCLAF1 PRAME PSMB4 TNFRSF10B PAK4 KCNIP3 ELMO1 PACS2 DSG2 TP63 PSMD6 PRKD1 PTK2B PSMD8 PSMF1 STAT1 TJP2 PKP1 BUB1B AVEN NCKAP1 TFDP1 TRIM35 MEF2C SGMS1 UBB BID FOXO1 MAPK8 IL1B LMNB1 KMT2A CTNNBL1 DYNLL1 BCAP31 DPF2 AHR SLTM DNAAF10 CSNK2A2 BIRC6 SGK1 BCAP29 TNFRSF18 CD2 CASP2 PHLDA1 PSMA2 AQP2 CAPN3 IKBKG ARHGAP10 CITED1 SH3KBP1 KPNA1 CASP8 PMAIP1 FKBP8 INPP5D PSME3 TGFBR1 HTATIP2 DAPK3 KPNB1 STK17B ZC3H12A RYBP IGFBP3 DAPK1 YWHAH CTNNB1 IRF1 PPP2R1A DLEC1 KLF11 UBE2D3 PUF60 SH3GLB1 IL2RA PSMD7 IFNG CXCR3 BCL2 MELK TCIM PPP2CA JAK2 EGLN3 TLR2 PSMC1 PCSK9 RASSF5 MAPK14 MAGI3 AKT1 BCL2L11 TNFRSF6B RASSF7 FADD CIDEB AKT2 PSME1 SUDS3 TRAF4 BRMS1 MAP3K1 DCC STING1 PSMD11 PRUNE2 LITAF YWHAB MINDY3 AIFM1 PDCD2 HINT2 AKTIP AIM2 PEG3 HRK DOCK1 STEAP3 TNS4 ERCC3 PSMA4 MAP3K10 TRIM39 TNFAIP1 UBC C1QBP TP53 AIMP2 BNIP2 PSMD14 CLPTM1L PRF1 FASLG BNIPL RMDN3 PSMC5 IL1A MAP2K7 BNIP1 PHLPP1 YWHAZ PAEP PDCD4 BAX ACIN1 HAND2 CFLAR TRAF1 G2E3 XAF1 ZBTB16 PSMA3 MRPL41 LTBR TNFRSF10A NISCH PSMD4 DSG1 TNFRSF9 BNIP3 TNFSF10 NEK6 PSMD12 TMBIM4 ATG4D BCL2L15 DFFA GADD45A PSMD1 TIA1 EPB41L3 BABAM2 PAK6 TNFAIP3 CASP6 PPP2R2B DBNL JADE1 NOTCH2 CHMP3 ADAM15 FAF1
Column: 12864_2018_4474_MOESM7_ESM.xlsx-interaction-Vertex_name
Caption: The protein list of apoptosis according to UniProt-GOA included 593 proteins (Additional file **7**)  Characteristics of apoptosis network. (XLSX 55 kb)

Paper: PMC5836822
